Paper: PMC9547805 (part 1 of 7)
Source: Rummagene, which extracts columns of genes from supplementary tables. Genes are given as human symbols even where the study used another organism, and not in the table's order.

Column: 401_2022_2497_MOESM6_ESM.xlsx-Frequency_Ctrl_genes-all_genes
Caption: Suppl. Table 5 Enrichment of region-specific GO terms in control astrocytes (XLSX 596 KB)
Genes (578): RNF24, SPAG16, GOLM2, HTR4, CDK8, DIPK1A, ANKRD30BL, TCF12, NDST3, PRKD1, KCTD1, LRFN5, NEGR1, MYO5A, TNRC6A, RIMS1, PDE10A, PLCL1, KHDRBS3, COL11A1, ATG4C, ACER3, FMN1, SEMA3E, PTPRO, NCALD, GOLGB1, NR3C2, DENND1A, LARP1B, DLGAP1, CCND3, DPP10, ZNF98, TMEM178B, ANTXR1, SLC25A27, GRB14, VWC2, GTF2IRD1, CSMD1, NRXN1, PLA2R1, SCAI, KANSL1, ZFPM2, ANKRD26, SLC8A1, KCNH7, SLC4A4, SMYD3, TPD52L1, POU2F1, COL26A1, LRRTM3, STPG2, SGCZ, SGK1, PATJ, PDE4B, SYNPO2, NRG1, PRICKLE1, CORO6, FBN1, ASIC2, METTL25, ANO4, DHRSX, TCERG1L, BCL11A, PRPSAP1, SPATA6, STXBP5L, ABCA10, TCF4, PELI2, PHACTR2, NAV1, FHOD3, ATRNL1, ROBO2, GABRG3, THSD7A, SNTG1, EVI5, TAFA1, CACNA2D3, ERBB4, SDCCAG8, WDFY2, FHIT, OSBPL6, MIPOL1, PLCL2, UNC5C, DGKB, PPP1R21, FGF14, NAV3, LRRC37A3, GRM1, PTPN12, CACNA1A, KCTD16, ABCA9, MSANTD2, MICAL3, ANKRD36, EPB41L2, SIPA1L1, RGL1, KAT6B, TNIK, RALYL, RMDN2, HCN1, GPHN, DNAJC1, CNTN4, DOCK9, ZNF536, CNTNAP5, SATB2, MOB3B, MCTP2, SDK1, NSD1, ST6GALNAC3, RSPO2, PTPN14, NKAIN2, ARPP21, GULP1, GRM3, HDAC9, FARS2, ENOX1, PTPRT, KCNT1, ASXL3, HECW2, MKNK1, ERMP1, KCNK2, NTM, ADRA1B, NHS, KIAA1217, DPP6, NCOA2, MITF, NBEA, PRKCA, PRPF38B, PRKCE, ZEB1, HECW1, MARCHF1, MYT1L, LMBR1, CORO2B, FSTL4, EPB41, PDE4D, GALNTL6, PCDH11Y, PPARG, DMTF1, PRELID2, BICC1, TANC1, ABCD2, DIP2B, MKX, ADARB2, TRPS1, ZNF804A, HTR1E, SPECC1, ERCC6L2, ST18, RPS6KB1, TENM2, BDP1, CTNNA3, EFNA5, EPHA6, DSCAM, R3HDM2, CDK14, SLC44A5, KCNAB1, CADM2, AGBL4, PBX3, DCC, NRXN3, ARHGAP24, RNLS, ASTN2, SLC35F1, SLX4IP, NRG3, LHFPL6, EPC2, CNTN5, ITGA4, ELOVL6, CNKSR3, EGFR, PREP, PCDH11X, TSGA10, ZSWIM5, MLXIPL, KCNH5, CAPS2, RPS6KC1, DOCK5, KCNIP4, HIVEP2, SEMA6D, AIG1, HPSE2, ZNF804B, DCX, CUX1, GAB2, KIF13B, NIPAL2, CCSER1, PLD5, LRRC37A2, FGD4, PSPC1, ELMO1, NEBL, MED12L, ANKRD36C, SYNE1, KLHL1, SEMA5A, TDO2, SV2B, HS3ST5, KCND2, CHST11, LRP1B, OSTF1, TBCK, BRINP3, CAMK4, DENND6A, ST8SIA1, SLC35F4, DST, COMMD10, LDLRAD4, BTBD9, MLLT3, SOX5, SLC39A11, GRM8, DYNC2I1, CHRM5, TMTC2, GABRB1, ZNF385B, PRB2, FNDC3B, ZNF652, MAST4, CBLN2, NTRK2, AFF3, RORA, SND1, MDGA2, ESRRG, SETBP1, SLC38A11, DTNA, CNTNAP4, ZFHX4, STARD13, CPNE4, KCNQ5, MGAT4C, ROBO1, NRP1, STOX2, GLCCI1, MED13L, MCTP1, KCNB2, TMT1A, FGF12, CDH9, CROCC, EPB41L3, ZNF292, NLGN1, LDB2, OLFM3, PPP1R16B, PTPRM, CALN1, NCKAP5, RGS6, ANKS1B, C10orf90, MYO1B, KCNN2, DMD, NBPF19, TMEFF2, TMEM108, ANK2, IGF1R, COL19A1, CEP290, CYRIB, SEC16B, PTPDC1, HNRNPL, TMEM165, CRPPA, SPIN3, BBS9, PDE4DIP, MTUS2, SCAPER, COL16A1, CAMK1D, OTUD7B, LRCH1, MCC, INPP4B, UBE3D, WWOX, SAMD12, FOXP2, PPA2, DOCK3, ANOS1, LRRC4C, CDC14B, RUFY2, LHFPL2, PDZRN4, SORBS2, KHDRBS2, GRIA4, SH3TC2, CHSY3, FMNL2, COBL, EHBP1, MAPK10, FBN2, OPCML, LSAMP, ARL17B, CLEC2L, SLC16A7, MYBPC1, RIMS2, ANKRD18A, HS3ST4, FAAH2, C2CD5, DNM3, DCHS2, CSMD3, OTOGL, IL1RAPL1, SHC3, COL10A1, OSBP2, ART3, PCDH9, PLCB1, MAGI2, UBE2E2, APBB2, CACNG2, EPHA5, CDK6, ATXN1, DRC8, NALF1, CHRM3, ETV6, NASP, ATP8B1, TBC1D4, MAPK8, NQO2, CNTN6, MAPK4, ADCY8, CDH2, POGZ, RFX7, THRB, MYRIP, DNAAF11, GHR, NFKB1, TRERF1, HIP1, PEX5L, CMYA5, MEGF10, ADGRB3, NPAS3, PTCHD4, HERC2, SGMS1, CCDC30, ARK2N, SLC5A11, KAZN, SLC6A11, TRAPPC10, ANGPT1, DDAH1, PPM1L, TTLL11, ST7, BCL2, CDK5RAP2, NOL4, AKAP6, IL1RAPL2, ADAMTS17, CA10, ETV5, ST6GALNAC5, MLLT10, HIVEP1, RAPGEF4, FUT8, QSER1, SH3BGRL, MLIP, PTPN20, EHMT1, CACNB4, GPR158, USP31, TMEM117, VTI1A, BACH2, PRH1, EML6, CWC27, CHIC2, CCNH, CTNNA2, CRADD, TIMM23B, DLC1, ARAP2, PDE7B, SPON1, CNTLN, PTPN9, OSBPL10, FLRT2, RPS6KA2, CDH12, TMEM131L, LRRTM4, ASAP2, CNNM2, RPH3A, GRK5, GDAP1, MALRD1, RYR2, FMNL3, FRMPD4, COX10, NISCH, FER, RAB11FIP3, DIAPH2, GOLGA4, FRMD4B, CDC40, RARB, EPHA3, GMDS, XKR6, ARGLU1, KIAA0825, SNTB1, PDE3B, TRAF3, NR3C1, CCDC200, CDH10, LUC7L3, SLC41A2, ZSWIM6, UVRAG, FAM222B, SNRPN, ADCY2, BMPER, CACNA1C, CPNE8, LYPD6B, UNC5D, SANBR, VWC2L, RASSF8, PHACTR1, FCHO2, PDE1C, PRKG1, ADGRL3, MYO16, PIK3R1, GRID2, NETO2, OXR1, TBC1D5, ITPR2, SLIT2, TRIM9, NCK2, MAGI1, ASAP1, RASAL2, RGS7, TRPM3, JMJD1C, RBFOX1, CHD1, MAN1A2, GRM7, RFTN1, POU6F2, SLC16A10, SLC9A9, PCDH7, ZNF385D, NELL1, ADCY9, TNRC18, ADGRL2, PDZD2, CFAP299, SOX6, HS6ST3, SPOCK3, RBMS1, BPTF, SEC14L5, ITGA8, ENOX2, TJP1, CTNND2, CNTNAP2, PAN3, AGAP1, ABCA6, SPTBN4, ERP44, CDH18, R3HDM1, NCOA5, IGSF11, SYN3, NBPF14

Column: 401_2022_2497_MOESM6_ESM.xlsx-Frequence_MS_genes-all_genes
Caption: Suppl. Table 5 Enrichment of region-specific GO terms in control astrocytes (XLSX 596 KB)
Genes (1117): PJA2, KCNV2, ATP9A, SNN, ISCU, TMPRSS5, SNRPB2, FAM217B, ARF1, HSBP1, POMP, STMN3, RPL31, GRM8, CHMP3, BTF3, RAD23A, TMEM158, SAT1, APOC1, EPHB6, SLC3A2, ARL4A, RPL13, SLC30A3, YPEL3, SNRNP200, MARCKS, LASP1NB, NUCB1, CD24, CHST11, ATP6V0A1, GNB1, PRSS23, RTN1, NUDC, SV2A, UNC13C, SLC35F3, NUDT4, MT-ND4L, NDUFV1, PHYHIP, RPS29, RPL36, FYRD1, STX1B, SPHKAP, SLITRK1, UQCRQ, ST13, ABCB1, DYNLT3, ARMCX3, COX7C, PHF24, SELENOW, ZNF98, PCBP1, RPL35A, HNRNPDL, ACTR1A, AASDHPPT, NDUFB5, TUBB4A, PTPN13, FAM227B, RPS27, MAP3K12, AP2S1, EIF1, ESD, NCKAP1, TMEM233, PTMS, YPEL5, MAP2K1, NTNG1, ZBED11, CA11, TAC3, AP2M1, DYNLL2, TPM1, RPL21, SGCZ, ARLN, SYT5, NBL1, GPR162, CDIP1, PSMC5, PCLO, UST, DONSON, SIRT2, LY6E, EIF4A1, RNPS1, HSPA8, NRN1, MAPK3, IDS, TCEAL1, BRD3, HMGCLL1, WARS1, GTF2H5, USP53, CDC50A, GPR22, DPYSL3, STX1A, PFDN5, NDUFA12, ID2, GLRA2, ENO1, GALNT10, NAP1L3, DPF2, RSL1D1, SH3GLB2, GFAP, HPCAL4, SYNGR3, NUPR1, HSP90B1, HLA-DRB5, AGBL1, THSD7B, ATP1B2, BEX5, CYSTM1, PSMD8, TUBA4A, RGS16, KCNAB2, LHX6, VIP, GUCY1B1, GPATCH2, ATP6AP2, SPOCK2, SQSTM1, TG, EID1, NDUFB7, SLC6A1, NSG2, GRB2, MSR1, ATP6AP1, COX4I1, COX7A2, RGS6, NSG1, SLC38A1, APBB1, CIRBP, MDH1, EXTL3, RAB3A, CES4A, CRIP2, RPS23, AP3M2, SPCS2, MTPN, ATP5PD, GAP43, PACSIN1, KIFAP3, CALM1, RPL36AL, TMEM33, EIF4G2, TUBB2A, CDKN2D, COX7B, HSPD1, CANX, PARK7, THSD4, RPL10A, HLA-B, CLU, KCTD2, CAMK2D, PCDH10, SNU13, PLEKHB2, C19orf53, ACTB, EIF4H, MEF2D, PFKM, LAMTOR5, ELOC, MT-CYB, PURA, RPS27A, EMC3, TNR, ATP5MC2, FAIM2, COX5B, SNX3, MAK, ATP5F1B, CXXC5, PLCXD2, CMAS, MAMDC2, PPA1, ZMYM3, MRPS21, LAMTOR4, CERS6, PCSK1N, BAG4, CCT8, SLIRP, FAU, ERH, INPP5F, BEX2, CBX5, IFT25, PSMD7, PIP4K2C, CD81, STMN2, CAMK1, STRAP, UBE2N, NAIP, GSTO1, CAPZA2, IDI1, SNCA, RETREG2, SLU7, SLC9A6, P2RY14, RAN, RPL27, PTGER3, RPS18, ATP5PB, CYP46A1, HSPA13, CELF4, MORF4L2, MICOS13, HINT3, NDUFA8, TMEM35A, TCEAL5, TUFM, PPDPF, CRBN, ARHGDIA, MGST3, HSP90AA1, HLA-DRA, RPL37, UQCR10, RPL11, SYT11, VSNL1, BBLN, TCEAL3, NAP1L5, BAIAP2L1, NDUFA3, TNC, TRMT112, CYCS, SKP1, RPL27A, UQCRB, ARHGEF2, AARS1, GPX4, DDX24, STMN4, PGM2L1, GABRA5, RPL7A, RPL38, NDUFB2, MAP2, PAK1, TUBB, C12orf76, CKB, TMEM47, STRIP2, LNX2, MYO1E, GPC1, PNMA8A, ZCCHC17, SNCG, PURB, UBE2QL1, ERLEC1, BASP1, TF, KAZN, GNG3, PLEKHA7, HLA-DRB1, KCNJ4, OLFM1, RAC1, TMA7, ITM2C, SERINC3, ANKAR, CRYAB, NDUFS5, PSMD3, PIP4K2B, HCFC1R1, NRSN2, MAP1LC3A, CCK, VXN, DHCR24, PRDX3, ELOB, RPL7L1, EEF2, EIF5, MTURN, TCP1, COMMD6, CAMLG, SERINC1, AGPAT1, SUPT5H, NDUFS2, NPTXR, TAX1BP1, CNTN1, PTMA, DSEL, TRHDE, FBXL16, HLF, RPS13, PITHD1, YWHAG, TERF2IP, RPL32, PPARG, RPL5, REDIC1, SH3BGRL3, SSB, DISP2, DHFR, RALYL, MMD, FRY, SLC39A6, OMG, SUB1, PLK2, PKD2, SEPTIN7, WBP11, C11orf58, DAZAP2, BANF1, CRYM, CHGB, SPRYD3, MT-CO3, CAMK2B, RPL6, ATP6V1B2, RPLP2, MT-CO2, HYOU1, PDCD5, CADM3, PDXDC1, MBOAT7, DNAJA4, UHMK1, HPCAL1, CBX6, ATP5MG, PTGR1, PFDN1, H3-3B, RPL29, NDUFB1, ADAR, RPL4, ACVR2B, PIN1, SYNGR1, LDHA, STIP1, DEGS1, MGST1, ARPP19, TAF7, NKAIN3, TCF25, SKIC8, RBM8A, SNCB, RPL34, ZNF483, GULP1, RTL8C, SGCB, JPT1, ASAH1, ARPC2, FILIP1L, C2CD2L, IQGAP2, SLC29A4, TLE5, G3BP2, PRPF19, GABARAPL2, NDUFA5, SH3BP5, PREPL, MFN2, NFE2L1, MAG, BHLHE40, DNAAF9, SLC6A17, PDIA6, SCG3, NLRP1, CLIP3, FIS1, ATP6V0E2, PGRMC1, TXNRD1, C1orf115, FAM3C, CISD2, DUSP3, MLF2, RPL10, NSMF, DDX18, IGFBP5, C14orf132, TCEAL7, TPI1, CITED2, CRHBP, TOLLIP, TSPAN13, ATP5F1A, SLC7A14, PCYOX1, RTN4, EEF1A1, SCRN1, CPLX3, ANKFN1, RLIM, PABPC1, SCOC, CDC37, CISD1, ARHGEF4, ARL8A, GAPDH, HMGCS1, HDDC2, RPL13A, RPS19, GOT1, LAMP5, IRAG2, CLCN4, MYL6, RPS7, NDFIP1, GSTP1, IGSF10, NDUFC1, GAB2, LGALS1, HTR2C, BAIAP3, SVIL, CNOT7, HSPA4, PSMC3, GALR1, WDR82, NUDCD3, PSMD2, BLCAP, SPARC, RAD21, S100B, YARS1, NSF, APOD, TIPRL, SYNC, UBA1, MLLT11, RPL18, TSPYL4, DNM1, KCNAB1, PLPPR4, PSMC1, SYT13, SLC25A22, THRA, TUBB4B, SPDYE3, MAP1S, EIF1B, TSPYL2, SVIP, NEFM, PAFAH1B1, GDI1, APOO, INA, COPS9, MED10, AZIN1, WLS, B3GALT2, MDH2, PSD3, PMEPA1, PIANP, ATP6V0D1, AMD1, TAGLN3, BSN, MORF4L1, DPYSL2, NKIRAS1, CALB2, RBX1, USP2, RNF11, DYNLL1, SEPTIN3, FAR2, PID1, ATP5MJ, SON, NAP1L2, HEPN1, RPS8, TMSB4X, HLA-C, NECAP1, CTSB, VDAC3, RPS24, FTL, ARHGAP18, CTBP1, CPNE6, ATG7, PRDX5, PNMA1, SARAF, IPO5, SCN9A, IFIT1, RSL24D1, ARPC3, PSMB5, TOX4, SCG2, TUBA1B, ALK, PTS, CCDC12, FGF9, RRAS2, B2M, VPS4A, SUMO3, NAPA, RGMB, SHISA5, TXN, TMEM126B, AKAP5, SPTAN1, DMXL2, ARMC9, OS9, RPL8, NDUFB9, DNAJC8, DNAJB6, ARHGAP24, CHN1, RAPH1, CCT2, DCLK1, RPS17, MAPK1, GPRASP2, QDPR, CPE, GSK3A, ATP6V1G1, TSPYL1, UQCRH, KIF1A, DYNLRB1, SYT7, LDHB, NNAT, SLC47A1, RPS20, ATP5MK, NPM1, GAS7, ADCYAP1R1, MAPK8IP2, MRPL20, MAGEE1, MAP1B, RNF187, TOMM7, DDB1, CALR, SYT4, RPS12, SET, COPS7A, MPPE1, TMEM130, RPL24, CDS2, PCP4, TOMM20, RAP1GAP, COX6C, OAZ2, NUCKS1, CYFIP2, RPL19, KLK6, GABARAPL1, USP5, GABRG1, COPS8, AKAP11, NRGN, MT-ND1, RPL28, RUSC1, SLC22A17, RPS15, DSTN, UBE2V2, HPCA, RPS3, RPS14, ARL6IP5, CRLF1, CD47, COX7A2L, CLSTN1, NARS1, UCHL1, SRP14, YWHAB, HSP90AB1, DNAJB1, GLUL, GDA, PRDX1, DUSP26, SOD1, RPLP1, MCFD2, HLA-DQB1, HLA-DPB1, MT-ND3, CCNG2, MSMO1, SEZ6L2, PTPRN, NR2F1, PTPA, PRRC2B, ANGPT1, MOAP1, RPL15, ARID5B, WSB2, MT-ATP6, RHOB, BAALC, CLTC, VDAC2, FOXG1, ATF4, IGSF8, DOC2A, GNAI2, RPL41, RAB14, PRRT1, GPC5, CGGBP1, EI24, C1orf216, APP, EXOC3, TOM1L1, ZNF883, CD9, DNAJB2, TTC9B, LMO3, PPP2R1A, MECOM, BCAP31, TIMP2, OAT, PSMA4, CREB5, DNAJA1, HINT1, PSMB1, NEFL, HNRNPA1, TMTC2, CCNI, PPIA, TMEM14A, CHRM2, RPL23, FOXO1, STXBP1, WIPI2, KRAS, TMSB10, L1CAM, PRKAR1A, LIMK1, CFL1, CDC42, RPL30, UBQLN2, RAB3B, MRFAP1, RPS27L, CCT5, CCT7, PTPRG, SRP19, PARD3, PNCK, LYRM2, SCN3B, BEX3, LRPAP1, NAPB, STMN1, SLC17A7, NDRG4, RPS11, CDIPT, CCN2, EDF1, SERPINE2, RABAC1, PCMT1, PGK1, MT-ND2, FKBP2, STAT1, NDUFA1, PRPF8, CAMK2N1, HLA-DPA1, RANBP17, ACTR10, MAP1A, ENC1, HLA-A, ATP5IF1, PPP5C, RHEB, SYN1, LRMDA, RPLP0, PLEC, PEG10, SRSF7, CLPTM1, HSPA5, ZMAT2, PMP2, CCT4, MT-ND4, KPNB1, HSPA4L, VDAC1, TPT1, DPY30, CHCHD2, GHITM, GREB1L, H2AZ1, MT3, SLC25A6, ALKBH5, PFDN2, GAREM1, SYP, TMEM258, SULT4A1, TCEAL2, COX6B1, RPAIN, ANKRD40, ENO2, TCEAL4, CEND1, ITM2B, BSG, HSPB1, NACA, ARHGDIG, NUCLEOLIN, SEC62, PNMA2, OTUB1, PTRH2, OOEP, TMEM132A, ATXN7L3B, IL6ST, TMEM59L, SNAP25, CREG2, EXOC7, POLR2K, RPS4X, PRKCB, MYL12B, EIF4A2, LRRTM2, ATP5MC3, HNRNPR, MPC2, RPS25, SBDS, MARCHF6, TOMM70, UQCRC1, SLC25A3, RPL35, TALDO1, UBB, ENSA, B4GAT1, ACTR2, FKBP8, ZNF345, RPL37A, ZNF83, CACNB3, SYT17, ATP6V1C1, TRIM23, CX3CL1, ZBTB18, YWHAE, SCG5, KBTBD6, PPT1, NCDN, PRNP, POLR3A, THY1, CALM3, ATP6V0B, ARL4C, CHGA, CTNNB1, SLC39A10, KCNJ9, C5orf24, DKK3, IL34, RPS16, HACD3, DIRAS1, XRCC6, PGAP4, PEA15, TUBA1A, ATP5ME, GRINA, MGAT4C, USP22, TPRG1L, PNMA3, RASGRP1, S100A6, SCAMP5, RAB6B, ATP5MC1, ATP6V1A, RPS9, NMT1, SPARCL1, MT-ND5, COPS6, RRAGA, TSC22D1, NUDT3, ARMC10, CTTN, TSPAN7, PYGB, BDNF, ATP5F1E, GABRA1, RFX4, MAPRE3, GMFB, NDUFB6, DDX5, COX7A1, ATP6V1H, ATP1B1, KCTD17, APLP2, PLPPR2, RACK1, NAA38, SSU72, ZFAND5, SLITRK4, DDN, GNAS, FEM1B, ATP6V1D, PAFAH1B2, SLC26A4, FTH1, BRK1, DRAP1, LMO4, TMEM151A, APLP1, SLC2A3, ACTG1, NDN, FBXO45, ANGPTL1, SLC4A3, ATP6V1E1, ATP5PF, SLC25A4, PSAP, TMBIM6, UBC, EFHD2, AHCYL1, RPS6, GAD1, NDUFB4, SYN2, CUTA, MAP4, KLHDC3, GDE1, KLC1, ATP2A2, PGAM1, DBI, TM2D3, DMTN, SNRPD2, CHRDL1, GUK1, CACYBP, LUZP2, BTNL9, ANKUB1, SAP18, PSMA7, GABBR1, PDE8B, HTR4, CPM, NDUFB10, HNRNPH2, NDUFB11, PINK1, VPS35, MAX, RPL3, OXCT1, TMEM9, RFK, RUNDC3A, CADPS, CPLX2, GPRIN3, AGBL4, BEX4, OCIAD1, GOT2, GNAZ, WBP2, TOX3, REEP5, USP11, YJU2, COXFA4, MEAF6, RPSA, FLOT1, PHACTR1, RPS5, PPP2CB, PSMB2, B3GAT2, MT2A, RHBDD2, PEBP1, PTPRK, TMEM65, RPS15A, SDC3, BMERB1, SPDYE5, SERF2, FAM131B, DRC2, CBX3, FABP5, APOE, FHL1, AP1S1, DENND2A, ENY2, MT-CO1, RPS2, CPOX, YWHAZ, EPB41L4A, PPM1K, DCTN5, PFDN4, UBA52, RAB11A, ATP6V1F, CD63, CCT6A, CHD3, RPL23A, RPS28, PKM, CAMKV, FKBP4, EIF1AX, PLD3, CDK5R1, NELL2, ATP1A1, PHF11, HNRNPK, DKK2, YWHAH, ENPP4, P4HTM, SPCS1, CLTA, ATOX1, RPL14, MTCH1, GPNMB, UBL5, RPL7, RGS4, HSPH1, C2orf80, ATN1, SLC38A2, ACSL3, BEX1, TECR, TGOLN2, RHOBTB2, ARPC5, TAC1, CAPNS1

Column: 401_2022_2497_MOESM6_ESM.xlsx-CXCL14_IN-Unnamed_0
Caption: Suppl. Table 5 Enrichment of region-specific GO terms in control astrocytes (XLSX 596 KB)
Genes (62): EEF1A1, PTMA, HSP90AB1, KCNB2, FTH1, PKM, RPL10, RPL13A, EIF4A2, SEZ6L2, ACTG1, DDX24, TAFA1, PTPRM, CKB, STMN1, TMSB4X, MTCH1, YWHAG, SLC6A1, TIMP2, RPL34, GAD1, THY1, STMN2, PSAP, CNTNAP2, NSF, SEC62, DYNLL1, GAPDH, LRFN5, CALM3, RTN4, ENO2, SLC22A17, RPS15, CPLX2, USP11, FAIM2, DPP10, TUBA1B, CDH12, RPL37A, PLD3, BEX1, PEBP1, NDRG4, RPL32, BEX3, MGST3, GRM1, ACTB, CLU, RPS27A, CCNH, IL1RAPL2, FTL, APLP1, STXBP1, RPL41, MAP1B

Column: 401_2022_2497_MOESM6_ESM.xlsx-GM_AS-Unnamed_0
Caption: Suppl. Table 5 Enrichment of region-specific GO terms in control astrocytes (XLSX 596 KB)
Genes (123): SLC17A7, SLC3A2, NSMF, ANGPT1, RPS20, TUBA1A, UBC, IDS, ZSWIM6, MT-CYB, PKD2, APP, CALM3, TNC, CHST11, ZNF345, MT-CO1, ABCD2, NBPF14, RPS11, LMO4, DNAAF9, PTMA, NBPF19, HSP90AB1, SPTAN1, SOX6, RAPH1, GAB2, PDE3B, HNRNPDL, ZNF98, RPS27, MT-ND5, LRRC37A3, PRNP, ATN1, CADM2, DCLK1, CDH2, DDX24, RPS27A, MAP1B, YWHAB, RTN1, ATP1B1, RPLP1, PDXDC1, MT-ND2, YWHAZ, GPC1, TUBA1B, DENND1A, RPL32, SEC62, CERS6, MT-CO3, EGFR, SPOCK2, PRKCB, KIF1A, SYP, GNAS, SERINC1, RGS6, ATP9A, PCLO, ENO1, PLD3, POU6F2, MAP2, NTNG1, UCHL1, ENO2, PDE4DIP, TMSB10, ACTB, PPIA, GALNT10, ACTG1, KAZN, CTTN, MEGF10, TCF25, GDI1, HPSE2, PKM, PHF11, THSD4, ARAP2, TMSB4X, SNAP25, MT-ND4, DYNLL1, NSF, PREPL, PLEC, MAGI2, CALM1, MT-CO2, CCK, NDRG4, ARHGAP24, TMT1A, DPYSL3, RPL31, MT-ND1, RPS15, NRXN1, GAPDH, RPL10, MT-ATP6, EFNA5, APLP1, IGSF11, MTCH1, EIF1, HMGCLL1, BASP1, APOO, TRPS1, B2M, PEBP1

Column: 401_2022_2497_MOESM6_ESM.xlsx-GRAN_EN-Unnamed_0
Caption: Suppl. Table 5 Enrichment of region-specific GO terms in control astrocytes (XLSX 596 KB)
Genes (30): NISCH, NRG1, RPS23, RPL7, RPS12, LUZP2, UST, IGF1R, RAN, THY1, YWHAH, HSPA8, STMN2, LRRC37A2, ARL17B, P2RY14, ATP1B1, RPL6, CHST11, ART3, ATP1A1, SPON1, HNRNPA1, EIF4A2, GOT1, SLC35F4, AGBL4, SLC25A6, RPS4X, MOB3B

Column: 401_2022_2497_MOESM6_ESM.xlsx-KIT_IN-Unnamed_0
Caption: Suppl. Table 5 Enrichment of region-specific GO terms in control astrocytes (XLSX 596 KB)
Genes (131): SOD1, MTCH1, RPL28, RPL38, SERINC1, ADGRL2, B2M, CLU, FTL, PEG10, EIF1, REEP5, SYN1, ROBO2, BEX1, PPIA, SCG5, STMN3, ATP5F1E, TAGLN3, ITM2C, MAP1A, GNAS, TUBA1B, YWHAG, RPL13A, YWHAB, RPL6, RPLP1, GAPDH, CFL1, TMA7, NACA, SLC22A17, KANSL1, NDRG4, HSP90AA1, RPL41, FAIM2, BEX2, PGM2L1, SULT4A1, DGKB, SPARCL1, SEZ6L2, GRM8, RPL10, UCHL1, PGAM1, STMN1, HLA-A, RPS24, IDS, B4GAT1, RPL37A, NELL2, CTNNA2, SCG3, CALM3, EID1, RPS27A, RPS19, LDHB, APOO, ENOX1, DDX24, TUBA1A, SCG2, UBC, RPS15, CHRDL1, PTMA, SEC62, RPL34, ADCY8, UBB, TMSB4X, MGAT4C, TUBB2A, TMSB10, RPL14, RPL32, THY1, PKM, LAMP5, SPOCK2, COX4I1, KCNH5, COXFA4, MCTP1, RPL35, CKB, STMN2, EEF1A1, BEX3, RPL36, RPS25, RPL15, APLP1, SRP14, RPL35A, RPLP2, ZNF385D, HSP90AB1, ACTB, RPL31, ID2, PTPRN, HINT1, GAD1, PSAP, FTH1, SNAP25, SNCB, ACTG1, ARL6IP5, MAP1B, DSTN, ENO2, HPCAL4, PEBP1, NSF, SELENOW, RAB3A, PHACTR1, ARL17B, ATP1B1, COX7C, SKP1, EIF4A2, DYNLL1

Column: 401_2022_2497_MOESM6_ESM.xlsx-L2_EN-Unnamed_0
Caption: Suppl. Table 5 Enrichment of region-specific GO terms in control astrocytes (XLSX 596 KB)
Genes (318): PREPL, RPS28, FAU, ANKS1B, VDAC3, BEX3, BEX1, TUBA4A, DTNA, GRINA, ARL17B, PTPRO, PID1, FAIM2, EML6, RPL3, SCN3B, HINT1, ATP5IF1, ENO2, NAA38, SELENOW, ATP6V1F, KCNIP4, KCNQ5, GRB2, NAIP, ATP6V1D, RHBDD2, MBOAT7, UBA1, NUDC, RPL23A, RPL37, NDUFB1, UQCR10, AGBL4, SKIC8, SLC22A17, SYT17, CALM3, RPS23, SNAP25, STARD13, RPL21, BEX2, RPL18, ACTG1, RPS13, TSPYL2, COX5B, PLD3, SLC8A1, SLC30A3, B2M, YWHAG, STMN1, RPLP1, NDUFB6, SPOCK2, RPS14, CLU, RPL37A, PLEKHA7, CYFIP2, PGAM1, APOO, SCAMP5, RPL38, DNAJA1, RAN, PRICKLE1, TPD52L1, PDE7B, NLRP1, PSD3, NDRG4, ATP5MC2, PIP4K2C, GABARAPL2, TSPAN7, CD63, PTMA, RPS3, B4GAT1, CDH12, KCNT1, ATP6AP1, RPL27, PLCL2, TERF2IP, ASIC2, KLC1, RPS20, MAGI2, FTH1, RPS6, STXBP1, WBP2, LRRTM4, SUB1, USP53, RPL19, TPT1, BICC1, RPL10, TMA7, FTL, RPS18, MMD, ATP1B1, STXBP5L, PDE10A, SAP18, CCDC30, BMERB1, PRKG1, ZNF883, RPL41, RPL32, APLP1, RPL24, HSP90B1, EIF1B, CA11, LDB2, FHIT, PSAP, MTUS2, SEZ6L2, GOLGB1, PTGR1, UNC5C, SEC62, PPIA, SV2A, RPS24, RPS9, NOL4, TPM1, ETV5, NDUFS2, RPS11, GAPDH, IDS, BMPER, ARPP19, COX6C, RPL7, CMYA5, NELL1, MAPK4, CLSTN1, DDX24, HCN1, RPS7, UBA52, RPL11, HSP90AB1, FLOT1, PTPRN, PTCHD4, PKM, MLIP, EPC2, SYT7, KANSL1, PHF11, RPS19, ZNF804B, CACNA2D3, ATP5MK, HSP90AA1, HS3ST4, CHGB, SRP14, RPS25, PAFAH1B1, MED12L, SNU13, AIG1, SLIRP, RAP1GAP, THRB, ATP6V1B2, NR3C2, ARF1, ZCCHC17, BAIAP2L1, RPS4X, LRRC37A3, ATP5PF, IGSF8, PGM2L1, NAPA, NNAT, PGRMC1, RPL28, RPL15, MECOM, ASAH1, UBC, ADGRL2, TUBB4A, AP2M1, ATP5MJ, PARD3, SUPT5H, TGOLN2, PEA15, KIF1A, GNG3, ANKUB1, DNAAF11, TPI1, SLC16A7, RPL34, RPS15, PNMA8A, GOT1, TXNRD1, RPS12, ITM2C, NRXN1, RAB6B, PFDN5, SYNC, NAPB, COX6B1, RPL36, HPCA, SERINC1, RPL29, RPL14, CFL1, TMEM131L, SEPTIN3, PEG10, TMEM59L, COXFA4, RAB11A, USP11, BSG, MAP1A, MGST3, FKBP8, RBMS1, RPS16, SLC26A4, OOEP, SPDYE3, BEX4, ZNF83, MYRIP, P2RY14, NPTXR, R3HDM2, APLP2, ITPR2, RPL13A, STMN4, RPS27A, CHRM3, CPNE8, ATP6V0B, EIF1, BSN, PRELID2, ERCC6L2, CADM3, RPL27A, ATP5F1E, TMSB4X, RPL30, BRK1, SARAF, TUBB2A, CYCS, TOMM7, CBLN2, NARS1, ZNF385B, KHDRBS2, LDHA, FHL1, COX4I1, IL1RAPL1, CCSER1, RPS8, GPATCH2, ATP5F1B, RARB, NUDCD3, PRB2, SYNPO2, EIF5, COX7C, RAB3A, ENO1, CHCHD2, RPL6, RPL35A, NSF, SDK1, GRIA4, RPS27, SSB, ATRNL1, RPL8, PJA2, TUBA1A, CTNNA2, DDX5, SNRNP200, NDUFS5, TMSB10, SLC47A1, H3-3B

Column: 401_2022_2497_MOESM6_ESM.xlsx-L2_L3_EN-Unnamed_0
Caption: Suppl. Table 5 Enrichment of region-specific GO terms in control astrocytes (XLSX 596 KB)
Genes (506): ELOB, BEX4, RPS9, RPS13, RBMS1, PRDX1, PBX3, TG, TMEM14A, ENO1, CLU, LRMDA, PGM2L1, TMEM59L, RPS19, CFL1, IGSF8, BDNF, RPL21, SEC62, RABAC1, HNRNPA1, RPL15, OTUB1, SAP18, TMSB10, UQCR10, ARF1, TOLLIP, SVIL, TSPYL1, KCNB2, RTL8C, SET, TPI1, ANKRD36C, EEF1A1, SDK1, KCNQ5, MYO1B, PPA2, ELOVL6, TMSB4X, ATP5F1E, METTL25, COX5B, PLD3, STXBP5L, KCNIP4, MAPK4, PTPN20, SLC22A17, COX4I1, CAMK1, TAF7, APLP2, RPL35A, RPL32, PID1, ATP6V0D1, RPL13A, THSD4, TUBA4A, FARS2, TUBB2A, MDGA2, RARB, CCSER1, MOAP1, PEA15, SLC8A1, EMC3, PGRMC1, REEP5, BDP1, ATRNL1, RPSA, STRIP2, ERMP1, CHST11, MTUS2, FHL1, SCG2, GABBR1, DDX24, COL10A1, CD63, STMN1, NDUFS2, RAN, TGOLN2, ATXN7L3B, DDAH1, BEX1, SLC25A4, RNLS, LRRTM4, NCOA5, ACTG1, RAB6B, MAP1A, RAC1, GAPDH, CYFIP2, PIANP, YWHAH, RNF24, DNAAF11, PDE4D, GRK5, CCND3, PTGER3, CDH12, RPS8, EVI5, NSF, SLC29A4, ASAP1, RPS28, AP2M1, DCX, SPOCK2, PSMD2, CDK8, LDHA, DSEL, CALM3, AP1S1, FRMPD4, SKP1, NETO2, CBLN2, LRCH1, NDRG4, GRM7, GLRA2, PDZD2, ATP6V1E1, TJP1, ATP5PF, COL11A1, NECAP1, CHGB, FTH1, RPS14, RPL38, CD81, DYNLRB1, SLC16A7, ZNF385B, ADGRL2, AGBL4, YJU2, ADGRB3, RPL7, NACA, CDC50A, RORA, MED10, RPH3A, RPS3, H3-3B, DIPK1A, CALR, RPS15, SPIN3, RPS11, POLR3A, RPL31, CDS2, ABCB1, GPR158, SLC2A3, PRELID2, SCAMP5, RPS12, R3HDM2, CTSB, RLIM, ITM2C, GABRB1, RPS15A, PREP, NR3C2, USP53, FOXO1, HTR4, BMPER, RPL10, RPL27, TUBB, COX6C, ATP6V1A, PTMA, TSPAN13, CHCHD2, YWHAB, RPS25, SLC26A4, SYNC, PTPN14, PSMA7, AIG1, NTM, SEPTIN3, THRA, APOO, UBC, ATP6V0E2, NRG3, TPT1, IL1RAPL1, DYNLL1, AKAP5, HNRNPDL, VDAC3, PGAM1, MMD, RPS4X, ARL6IP5, PNMA2, CACNA2D3, APLP1, RPL37A, NUDC, STMN3, GREB1L, HS3ST4, SLIT2, SYT7, IGFBP5, ATP1B1, CADM3, RPS20, PSMB5, OPCML, SEZ6L2, ATXN1, SH3BGRL, GHITM, DPP10, HSP90AA1, FBXL16, BAIAP2L1, MAMDC2, COX7C, MT-CO3, TOX3, SLC7A14, FMNL3, DDX5, SOX5, MPC2, PFDN5, THY1, OOEP, ASAH1, PSMC1, ATP6V1D, HCN1, RPL28, HSP90AB1, GNG3, OXCT1, SATB2, EIF4H, RMDN2, RPL23, OLFM3, HSPA5, RPL27A, EDF1, MBOAT7, LRRC37A3, RPL34, DHFR, USP11, SCN3B, PFDN2, SOD1, FAU, GPR22, ZNF804B, GOLGA4, MECOM, SCG5, PPP5C, SCN9A, PGAP4, RPS16, EIF1, ADCY9, CTNND2, SAMD12, ETV6, BTNL9, PRRC2B, SLC6A11, PTPRN, WIPI2, SULT4A1, PLCL2, FAIM2, KCNAB2, CAMK4, ANGPTL1, RPL6, RPL36, PTMS, RPL3, SCAPER, PTGR1, GPX4, PEG10, JPT1, ARL17B, SLC30A3, MAP3K12, RPL7A, LRRTM3, SPDYE5, TUBB4A, ALK, RPLP2, NNAT, LRFN5, NPTXR, RPS18, RPS27A, BEX3, TMEM131L, USP22, CHIC2, CAMKV, CYCS, RPL30, LDHB, SLC39A11, PNCK, SV2B, SNN, RAB3A, ANKUB1, MAGI2, RPL14, ATP5MJ, ITGA4, RPL35, ASIC2, KIF1A, NOL4, RPL10A, RHBDD2, GABRG3, THRB, ATP6AP1, KCNN2, HINT1, UBE2E2, ZNF83, RPL23A, IL34, SPRYD3, MPPE1, ZFPM2, HPCA, YWHAG, NCDN, B4GAT1, NBEA, MRFAP1, SUB1, NPM1, MORF4L1, PSAP, ANKFN1, MTCH1, ATP5F1B, SNRPN, RPS6, STARD13, ST7, SERINC1, RPS27, PHF11, USP5, RPS6KB1, NDUFS5, RPLP1, TERF2IP, GRINA, KCNV2, SRP14, CLTA, LDB2, TOMM7, RTN4, COPS6, DTNA, FGF12, UBA52, PRB2, TUBB4B, RPS23, DCHS2, RFX4, FTL, CWC27, CA11, PNMA8A, BBLN, PPIA, TBCK, SELENOW, ATP5IF1, ARHGAP18, BRK1, RIMS2, COXFA4, ENO2, PLEKHB2, MARCHF1, PINK1, MAPK10, RPL41, RPL8, RPL37, UQCRH, KHDRBS2, DNM3, RPL11, BEX2, SYNPO2, RPL18, DPP6, ANKS1B, STMN4, UCHL1, BICC1, BLCAP, PDE10A, NLRP1, RPL29, VTI1A, ANKRD36, ARL4A, RPL19, HDAC9, COX6B1, SYT11, LNX2, RPS7, BRINP3, ATP6AP2, PSMA4, NAPB, EIF1B, GOT1, PKM, DONSON, RAP1GAP, NFKB1, MEF2D, CACNB4, TXNRD1, CYSTM1, RAB11A, BSG, WBP2, SLC47A1, PDE7B, ATP5ME, ZCCHC17, TUBA1A, TMEM47, PEX5L, LRPAP1, SARAF, SUMO3, HSPA8, FGF14, SH3GLB2, SLC25A6, RPL36AL, TMA7, DGKB, CLIP3, QSER1, ATP6V0B, PTPN9, KCND2, RPS24, CPNE6, NDUFA1, TMEM132A, KANSL1, L1CAM, TSPAN7, ATP5MC3, ARPP19, JMJD1C, ESRRG, ARK2N, PSD3, TIMM23B, PLEKHA7

Column: 401_2022_2497_MOESM6_ESM.xlsx-L3_EN-Unnamed_0
Caption: Suppl. Table 5 Enrichment of region-specific GO terms in control astrocytes (XLSX 596 KB)
Genes (888): ELOB, NUCB1, EIF5, FKBP4, GNG3, KCNJ4, NPAS3, YWHAH, ATP5MC3, PSMA4, SPTBN4, DDX24, CREG2, GPHN, CALM1, FHL1, IGSF8, COMMD6, APLP2, THRB, EIF4A2, CCT8, BCAP31, KANSL1, RPL28, ATRNL1, KHDRBS2, SNCB, RPS6, MED10, NDUFV1, TOMM20, ERLEC1, CAPS2, PFDN5, DPP6, NDST3, RNF187, RPL38, SH3BGRL, PGAM1, CLU, TOMM7, RPAIN, HYOU1, NUCKS1, ACTB, PRSS23, STIP1, CREB5, STMN1, BBLN, FBXL16, RPL3, TMEM14A, RPS25, RPL24, BAIAP2L1, RACK1, KCND2, TUBB4A, RPS17, COXFA4, MLF2, TERF2IP, RPS15, SVIL, COX6C, MEF2D, NSF, NSG1, RPLP2, ARL17B, AFF3, EVI5, RHBDD2, KIF1A, ABCA10, ENY2, HS6ST3, UBB, EI24, STXBP5L, THRA, MOAP1, RUNDC3A, MRPS21, ATF4, ATP6V0B, SHISA5, DNM3, PIP4K2B, OAZ2, BEX2, MBOAT7, TMEM132A, TMEM59L, DOC2A, APOO, GSK3A, PSMD7, NDUFC1, ATP5F1E, TSPYL2, H2AZ1, ZEB1, TECR, POGZ, HPCA, CKB, SBDS, RETREG2, ANKRD36, EPC2, CHGA, AP2S1, NKIRAS1, ATP6V0E2, COL19A1, VTI1A, EIF1AX, CYCS, DISP2, DSCAM, KCNIP4, UQCR10, NCDN, ATP6V0D1, PINK1, CCT7, UQCRB, RAB3A, SCN9A, RTL8C, FAU, TBC1D5, TCEAL4, TBCK, GNAZ, NUDT4, MECOM, RGMB, MOB3B, PCYOX1, OOEP, SEC62, PRDX3, TUBA1B, CEND1, EPB41L2, ZNF385B, C14orf132, ARL6IP5, C2CD2L, COPS6, KCNQ5, SMYD3, NQO2, GUK1, CCDC30, NSG2, BAG4, RPS23, NDUFA8, TMEM126B, B4GAT1, GOLGA4, VPS4A, CD63, ARHGEF2, SLC8A1, RPS14, PSAP, LARP1B, FAIM2, CRIP2, STARD13, ARPP19, MTCH1, CDH12, TSPAN7, TCEAL3, NPM1, STMN2, PRPF8, RPS12, ATP1B1, RPS18, TCEAL7, TMEM35A, EIF4A1, RPL37, SGCB, NAPA, HINT1, EPB41L3, MT-CO3, CISD2, IGFBP5, SERINC1, SLC47A1, RPS29, RPLP0, RPL7A, ST7, TAF7, RPL11, MALRD1, SEZ6L2, EXTL3, KCTD2, LAMTOR4, WBP2, RPL23, TPRG1L, AP2M1, HSPA8, SOD1, NAA38, TPT1, KBTBD6, ITM2C, SLC22A17, TRMT112, RPL21, CHRDL1, ADGRB3, NACA, COMMD10, SCRN1, NAPB, BANF1, RFX7, LRRC37A3, C12orf76, G3BP2, ATP5MG, NRSN2, KLC1, CSMD1, CACNB4, APBB1, ACTR1A, HNRNPL, RPL7L1, SLX4IP, PAN3, PFDN1, RPS27L, SYN1, KCTD17, ATP5PF, SPCS1, ANK2, MIPOL1, SLC17A7, HSPA5, CAPZA2, DHFR, L1CAM, BDP1, SLIRP, ENO2, ATP6V1G1, FILIP1L, RUFY2, RRAGA, PGM2L1, RPL35, CADM2, RAB6B, RPS27A, FAAH2, ZBED11, SUPT5H, MAGI2, ARF1, GAS7, CFL1, GRK5, TMEM33, ARPC5, NTM, SYT5, OAT, DGKB, PSMB2, PTPN14, DCC, BEX1, AKAP5, MLLT11, SLU7, RPS2, GPX4, VDAC2, UBA1, SAMD12, ARPC2, XRCC6, DAZAP2, HTR1E, SRP19, APLP1, SET, TMSB10, PNMA8A, YWHAE, ABCA9, MAPK3, FKBP2, MAMDC2, ZNF483, PCBP1, RAC1, AP1S1, MT-ND5, PIN1, SPCS2, SLC25A4, RFK, SNN, UBE2N, MAGEE1, CACYBP, CACNG2, RPL13, LASP1NB, MARCKS, CTNND2, SLC9A6, B2M, ID2, ZNF652, MAPRE3, MFN2, RPSA, UNC5D, TCEAL1, FAM131B, DDX5, REEP5, RABAC1, LYRM2, PTRH2, PNMA1, DMTF1, UBC, ZFAND5, PNMA2, SPOCK2, PRKAR1A, NAP1L2, DUSP3, COPS7A, BEX3, PEBP1, RPL31, BSG, HSPA13, ZSWIM6, PRPF19, SYT4, SLC4A4, CACNB3, CYFIP2, ENPP4, RPL10A, EDF1, CLCN4, VDAC3, CRPPA, PJA2, NDUFA12, EIF1B, SV2A, AKAP6, TMA7, USP22, ZFPM2, LRPAP1, FAM227B, MEAF6, PLPPR2, COX7A2, NUDC, COX4I1, TTLL11, DNAAF11, PPIA, ST6GALNAC5, PARD3, DHCR24, MDH2, DMTN, SYNE1, BRD3, NDUFB11, CCT5, NR3C2, DONSON, MYL6, OLFM3, SARAF, USP11, IDS, RAPGEF4, STRAP, IL1RAPL1, ATP6AP1, TMSB4X, EID1, AP3M2, TSPYL1, BRK1, GTF2H5, PSMB5, RBMS1, RASGRP1, HNRNPK, BBS9, NDUFA1, ANKAR, ERH, HCFC1R1, TALDO1, NDUFB4, PPT1, UBL5, PLCL1, RPL30, PIANP, PTPN9, RPS7, PRKCA, TUBA4A, RAD23A, ALKBH5, ATP5PB, NARS1, ANKRD36C, STMN3, GHITM, DYNLL2, DCTN5, PGAP4, CHD3, PSMD8, MICOS13, PCSK1N, ANKUB1, UBA52, RSL1D1, SCG5, MYT1L, MORF4L1, PURB, ATXN7L3B, SLC39A6, RPL18, AGPAT1, CCSER1, FGF14, SAP18, CMAS, MKNK1, SCG2, RPS9, CLTA, NECAP1, TUBA1A, LRRTM3, SLC16A7, DNAJC8, RALYL, CDC50A, WDR82, WIPI2, SLC16A10, CNNM2, CCND3, ASAH1, RPS27, AIG1, TBC1D4, TXN, COL11A1, EXOC7, ZMYM3, RPL37A, USP2, ATP5IF1, LRCH1, UCHL1, STX1A, DST, UVRAG, ARLN, NBL1, MT3, SLC39A10, RBX1, CHGB, TUBB, TMEM9, RTN4, EFHD2, RPL29, RBM8A, R3HDM2, RPS4X, RPS24, SNRPD2, RPS16, RIMS2, GABRG3, ATP6V1E1, CLIP3, HSP90AA1, ZNF292, HNRNPH2, NLRP1, RPL19, PPDPF, CGGBP1, POU2F1, RPL6, GRB14, ATP5MC2, NRP1, PDCD5, NAP1L5, RPS13, MKX, RNLS, RPL34, NDUFS5, EEF1A1, CD81, CRYM, NIPAL2, LRFN5, GPR162, FTL, SRP14, EMC3, MGST3, RPL36AL, SCG3, SEPTIN3, LAMTOR5, CPOX, ATP6V1F, TJP1, CCK, ARHGDIA, NDUFB2, ATP5ME, NDUFB7, NRXN1, P2RY14, PTGR1, PITHD1, ROBO1, CHMP3, NAV3, RPL32, HSPB1, HDAC9, TOLLIP, CHRM3, SYNC, RPL13A, MCFD2, MRPL20, DYNLL1, SPRYD3, SELENOW, KPNB1, GPR22, SLC25A6, PDE7B, GABBR1, TM2D3, PFKM, REDIC1, PHF24, ANKRD40, FAM222B, SSU72, FTH1, FRMPD4, ADAR, RPL15, RPL27A, CDIPT, OXCT1, UBE2QL1, ELOVL6, PEG10, COX5B, MORF4L2, CIRBP, CUTA, MDGA2, GAPDH, ATP5MK, PGRMC1, MAP1A, SUB1, KCNAB2, TCEAL5, MAN1A2, EIF4H, MDH1, HCN1, ACTG1, PLK2, TUBB4B, LNX2, GOT1, ATP6V1D, DEGS1, PHYHIP, CHCHD2, PTPA, HSPD1, SNRPB2, GSTO1, YJU2, DTNA, RPS5, NPTXR, CCT4, PKM, DUSP26, H3-3B, ATP5MJ, DYNC2I1, PPP5C, ACER3, SYT11, TMEM178B, NDFIP1, HSP90AB1, ANKS1B, MAP1B, CDKN2D, FOXG1, MLXIPL, COBL, RPL41, ATP5MC1, TMEM131L, ZNF883, YWHAG, CADM3, DIRAS1, RPL14, SLC25A3, MAPK4, TCEAL2, FBXO45, PPA1, MYBPC1, PRNP, PEA15, RPS20, EHBP1, BLCAP, PSMD2, OXR1, PSMC5, SVIP, ATP5F1B, RPS28, MLLT10, ADRA1B, LRRTM4, PTPRN, SNRPN, TCF12, AASDHPPT, TIMM23B, ARHGDIG, CNTNAP2, NRG3, OMG, ADCY9, EFNA5, KCTD1, LDHA, CPNE8, PPM1L, CAPNS1, STMN4, DNAJA4, NDRG4, IGSF10, FAM3C, DPY30, SANBR, DPF2, RLIM, LDHB, NDUFB1, SCAMP5, ATXN1, GOT2, HECW1, GABARAPL2, RPL35A, SYNGR1, BEX4, PLCL2, MYL12B, CDC37, FIS1, LDB2, COX7C, SLC30A3, SLC2A3, NETO2, C1orf216, RHOBTB2, RPS3, TNRC18, HSBP1, UBE3D, SCOC, YWHAB, OTUB1, SATB2, JMJD1C, SKP1, HDDC2, SYT13, ATP6AP2, C19orf53, CTBP1, CCT6A, TXNRD1, CA10, MARCHF1, SNCG, SUMO3, EXOC3, MAP2K1, ENO1, ESD, GAB2, RGS4, COPS8, IFT25, DYNLT3, NBEA, COX7B, SIRT2, IRAG2, RSL24D1, RNF24, PARK7, TGOLN2, POLR2K, DDN, TPI1, ERP44, PLEKHB2, MAPK8IP2, GABARAPL1, ETV6, UBE2E2, RPL8, PSMC1, NDUFB6, PLD3, USP5, ARK2N, PRDX5, PTMS, TUBB2A, CDIP1, PRDX1, SLC4A3, RAP1GAP, ENSA, RPS15A, TNRC6A, PSMA7, DNAJA1, RUSC1, BTF3, PAK1, PPP2R1A, NNAT, NUCLEOLIN, VXN, SYT17, NDUFA3, TF, ATP6V1B2, PFDN2, NCOA2, MAP1LC3A, CORO6, RPS11, MRFAP1, PDE4D, ARMC10, PSPC1, TPM1, UQCRC1, CXXC5, BSN, FKBP8, HSP90B1, NDUFS2, PRB2, ATP5PD, SERF2, PCP4, JPT1, UQCRQ, RPL10, THY1, EIF1, NEBL, LY6E, RPL23A, SEC14L5, NDUFB5, BEX5, RAN, NEFM, UQCRH, RPL7, NDUFB10, KCNV2, RPS8, RPL27, POMP, DSTN, SLC25A22, SCN3B, VDAC1, MMD, MSANTD2, CALM3, UBQLN2, CAMKV, C2orf80, XKR6, RPS19, TAGLN3, DNAJC1, PSMB1, RPL36, RPL4, CA11, MPC2, COPS9, RPLP1, IGF1R, CALR, PTMA, AGBL4, NRN1, B3GAT2, GDI1, DYNLRB1, PLEKHA7, FLOT1, COX6B1, PSMD3, PRRT1, CCDC12, SNU13, GDE1, RHOB, PACSIN1, AMD1, CTSB, MAP1S, EEF2, SYNGR3, GRINA, RMDN2, BICC1
